Gene lists read by software from the paper's tables and supplementary files (Rummagene). Names were converted to human gene symbols, whatever the organism studied; row order is not kept.

Genes (20): BATF3, KLF2, MYB, NR1D2, PLAGL1, SKI, SRCAP, STAT6, TIGD6, ZBTB49, ZFP28, ZNF148, ZNF281, ZNF320, ZNF428, ZNF493, ZNF549, ZNF561, ZNF564, ZNF85
Column: main.nxml-Table_1-Regulon

Paper: PMC12661362
